Paper: PMC3664564
Source: Rummagene, which extracts columns of genes from supplementary tables. Genes are given as human symbols even where the study used another organism, and not in the table's order.

Column: pone.0063015.s001.docx-0-Gene_symbol
Caption: other group. From those 57, 44 transcripts were associated with characterized genes (listed in **Table S1**)  Transcripts, distinctly expressed between OLP patients and healthy individuals. All differentially expressed transcripts associated with a characterized gene are listed with their potential interacting miRNA. Fold changes are based on ratios (relative expression in OLP vs. relative expression in healthy individuals); p-values are based on a Mann-Whitney U-test.(DOCX)  Click here for additional data file
Genes (22): ATXN1, COL21A1, CYP46A1, EPHA10, GATAD2B, LPAR4, LRIT2, MADCAM1, MARF1, MED15, MRPS26, NGB, OBP2B, PPP2R5D, RPS14, SLC16A8, SMG7, SNTG1, ST6GALNAC5, TAB2, VCX, ZNF286A
